Gene lists read by software from the paper's tables and supplementary files (Rummagene). Names were converted to human gene symbols, whatever the organism studied; row order is not kept.

Genes (1442): BATF, TACC2, DDX39A, PPP1R14C, CYP39A1, KLF4, SEMA3D, TNFAIP2, TMPRSS11F, IGFLR1, ADGRA2, CTLA4, CD1B, COL1A1, AKR1B10, DGCR2, CARD9, GZMH, TNFSF14, LILRA3, ITGAM, PTGS1, PDIA4, TIPARP, KRT9, CYFIP2, MS4A6A, FGR, PSMB9, XDH, PSAPL1, KCNJ18, KLRC1, NUPR1, PLAAT4, SACK1B, CD74, FAM167B, CD83, CAPNS2, NECTIN4, HDC, NEUROD2, EVI2B, SP6, KPNA2, PLAT, NLRP3, SIK1, PLAU, KCTD4, PLSCR1, CD6, SELE, LIPN, MAPKBP1, SLC6A9, NCF4, CTSV, PIP4K2A, BTBD16, GP1BB, SERPINB3, SELPLG, LNX1, PPP1R3C, VAMP5, ZNF366, VCAM1, ABCA5, ARHGAP15, LILRB2, ATP2C2, VTCN1, SCGB2A1, CCL21, CEACAM6, PTPN21, NICOL1, TNC, TMEM200A, MAP4K1, XCL1, IFI44, RFLNB, IL10RA, GPD1, FANCE, ITK, KRTDAP, PIP, CD40LG, CDS1, SH2D1A, CALHM6, P2RY6, PAWR, HCK, NSG1, CCR5, PTPN14, LCE1E, DLK2, ARFGEF3, TBX21, GJA1, DSP, IRF7, TMTC1, SRGAP2C, CLCA4, WIPF1, CCL4L2, IL20RB, ST6GAL1, SLFN11, SLCO2B1, FPR2, CCR7, KRT31, CDON, PPARGC1A, KCNA3, AADACL2, CRELD2, TMEM176A, ALDH3A2, OVOL1, CCL8, FRAS1, NETO2, MSMB, HLA-DRA, ALOX12B, NFIL3, PLEKHA1, BNIPL, RAB33A, ARHGAP25, RGS19, NEBL, SCEL, ADAMTS9, CRABP1, CHP2, SERPINB9, HCST, ANPEP, SPRR2B, HLA-DMA, HSPA2, STK17B, HOXA5, LCE2A, ZNF750, CHN1, PIK3CD, TSC22D1, CTNNBIP1, UCN2, TRIM29, TNS4, IL33R, CYSRT1, HEBP2, CD28, KRT6C, MYO1F, PTGER4, LDAF1, LY86, MMP10, PANK1, GPR4, CFB, LAMP5, TRIM22, S1PR4, VSIG10L, FGD3, FGFR3, KRT13, TUBB6, KCNJ12, TGFB1, PSME2, SOX17, TFAP2B, NBEA, KCNMB4, SLC39A8, ANGPTL4, SCIMP, SLA, GRB14, THY1, EPB41L4B, ANGPTL5, KMO, DBP, AQP5, OCA2, CST6, TANC1, VPS36, CLIC3, CKB, ABCA12, HOOK1, BTLA, SCML4, INAVA, ARHGEF35, BEST2, NAGA, BSPRY, RBP1, FAM110B, CD52, TTYH3, IGFL3, UCP2, JUP, MS4A1, EDN2, SCRG1, LGI3, THEM5, FHOD1, COL8A1, LONRF1, FLG, PTPRC, ZBP1, NGEF, IL23A, SPCS3, GRAMD2B, C9orf152, ALKAL2, GZMK, CXCR3, ADGRB1, ALOX5AP, GPR183, RHOH, UBASH3A, TPPP3, SASH3, LAT, CLDN11, LPL, CYP7B1, IL36G, ISG15, NID2, CDSN, FCER1G, FASLG, GAPDH, TNNC2, RAB40C, FGFBP2, LAMP3, CRCT1, ACAD9, CNP, PDE4B, AREG, ST6GALNAC2, PRKCQ, MARCHF1, SLC20A1, SOCS2, GSTA5, GMFG, C5AR1, BLMH, LIPE, RGS18, IL22RA1, FYB1, IGSF6, CCR3, CDH19, SLC12A2, PSTPIP1, GPC2, PIK3CG, RAB7B, SSR1, SCGB2B2, CD8A, APOL1, KRTAP2-2, ANXA6, ARPC1B, SDF2L1, FAT2, ID4, ICAM2, CD226, KPLCE, SEMA3B, FGL2, CCSAP, KLRC4, FOLR1, NIPAL1, FZD4, UPP1, PNLIPRP3, KLK5, CA14, SPINK1, RIMBP3, PAPSS2, UNC93A, C17orf58, ATP7A, CD274, IFIT3, CLEC3B, RTP4, PARVG, VNN2, IL4, CALB2, KREMEN1, LEP, CCL2, IL27RA, LCE1B, TCEA3, ATF5, GPR132, CYP1B1, CD1C, CYTH4, LCE2D, ADAMTS8, CLDN4, SYNPO2, RAPGEF4, KCNJ13, CCDC71L, RDH12, SFTPC, DPT, BHLHE41, IL13RA2, NR1D1, IDO1, FBLN2, MUCL1, EGFL8, LY96, RGS1, FOXI1, ANGPTL1, CTSZ, BBS2, CTDSPL, USH1G, PIK3C2G, ARHGAP9, TNFRSF10B, LCE1C, SECTM1, DGAT2, LIPM, GIMAP4, CITED4, CAPN14, GAN, SMPDL3A, HES5, TFEC, TGM2, CD1E, BEX3, GLIPR2, TASL, MYH3, ZYX, TMEM116, DACT3, TLCD3A, CCL3, BCL2A1, CHODL, FLI1, LCE3A, SP110, CD27, CA6, DEFB4A, TPPP, CHGA, MYOC, PTPRE, NOTCH3, NFKBIE, KLK1, LIPK, MTHFD2, CXCL14, CD3E, TUBA1B, TNFRSF6B, CCL5, MMP1, KCNK5, SPON2, ACTB, EPHX2, EPHX3, SELL, DAPL1, RBP5, TG, CACNA1H, RUBCNL, EAF2, APOBEC3A, PPL, TOR4A, HSP90B1, S100A12, NAB1, PLP1, LAD1, WDFY4, AR, CXorf65, GDPD2, P2RY8, NUPR2, TRPV2, IFITM2, CNFN, SLC7A7, CYP3A7, KRT25, JAK3, DSG1, STEAP4, IL38, KRT78, MVP, PLEK, TNF, DNASE1L3, EFS, ADRA2A, EOMES, DEFB103B, STING1, CSTA, PLA2G2A, PACSIN1, OAS1, ITGAX, WFIKKN2, PALM, SERPINB5, CTSF, EMILIN2, GATA3, LY6K, ECM2, C14orf132, CILP, USP54, IRF8, IL7R, AZGP1, CLDN1, LYPD1, CCNYL1, RASGRP2, SRGN, CCL19, LEF1, TCHH, KLC3, IKZF1, DCANP1, TYR, GNLY, RFTN1, INSYN1, CORO1A, ICAM1, LRRC32, ARHGEF5, DEFB1, TSPAN5, ITGB3, SEMA4G, GPR12, SGCG, CHI3L2, LRRC59, SLC7A11, CCND2, AHCYL2, TNIP2, SPOCD1, SLIT3, CYP4F8, CHMP4C, KRT2, LTB, MILR1, HTRA1, PTPRCAP, ADAMTS4, FPR1, MAPT, INSL3, RGS5, EMX2, MYD88, KLHDC9, IRX5, SLC38A2, TSC22D3, KRT71, CHST11, RSPH1, SIT1, CDC45, RIPOR2, SEL1L3, PLLP, MGAT4A, SLC60A1, NCCRP1, MAL2, IL3RA, DPP3, HBEGF, CYP27B1, PPP1R1B, MEGF9, CNNM4, DLG2, GZMB, CYRIA, LDHB, CD300A, SOD2, FIBIN, GSTA3, MFSD2A, ZNF658, SLC5A1, IL20, RSAD2, BLM, ITGAL, SIDT1, MMP3, CCDC74B, CGAS, TOM1L2, MMP25, FGFBP1, UBTD1, CLEC4A, HEG1, NACC2, MEI1, LYPLAL1, EEF2K, RNF43, FGGY, CLC, XKRX, SERPINB1, LPXN, NLRC4, GRAMD1C, TARP, EDARADD, CXCR4, CPE, GPR155, MAFA, FCGR2B, ELOVL4, LRP4, IL1B, EPN3, CLDN3, EEF1A2, STAR, FMNL1, KIF13B, APCDD1, ANXA9, MT1M, FAM25A, TNNT1, ETHE1, BDH1, RNASE6, IL4I1, TPRG1, LILRB4, LDOC1, IL24, PSMB10, MXI1, MS4A7, HS3ST6, HLF, MICAL2, ECHDC2, SPMIP6, PALMD, IL13, TRIM15, GPX2, JPT1, CD109, CXCL10, CD93, KANK4, GDF10, ZAP70, RTN4R, FMO5, LCP1, KRT6A, CRLF1, F13A1, KLF5, ACSBG1, EPS8L1, HAVCR2, PADI1, CYRIB, YOD1, ATP1B2, SPINK5, LYRM9, CDH3, CCR2, RBP4, CEACAM7, SMO, MYH11, TNFRSF9, HOXA6, MVK, UBE2L6, SIRPG, BTC, PI3, GALNT1, PCOLCE2, MT1HL1, FAXDC2, NCOA7, DHCR24, MNDA, PTPN7, NMNAT3, SNX1, KRT10, HPR, LYN, COL4A4, SERPINA12, SLAMF7, FCGBP, ALOX15, PLEKHO2, IFFO2, ICAM3, KPRP, NCKAP1L, CD200R1, LGR4, KIAA1549, SPAG16, AJUBA, TRIM45, LCE2B, COL17A1, TFCP2L1, LST1, ACTA1, LILRB3, IFITM3, LCP2, SLAMF8, TMPRSS4, BICD2, PLIN4, CSF3R, ADIRF, CLDN23, TMEM273, COL21A1, HLA-DMB, RORA, VSTM1, KRT19, CD40, MYLK, ATP6V0A4, UAP1, LILRA4, COL7A1, NDRG4, NNAT, CD8B, C5orf46, SELP, SLC16A5, CD209, LRP8, PRKAB2, DCT, CCR1, MITF, PARP9, PPP1R16A, GFPT2, FCGR2C, IRF1, IL2RA, FLG2, FOXC1, LYPD5, KANK2, DLX5, CD3G, SCGB2A2, PRR15L, SSPN, DLGAP3, CYP2J2, UACA, RAC3, MYO1G, PREX1, FAM20A, CD38, THEMIS2, COCH, NUAK1, TLNRD1, PKP3, LPIN3, BATF2, PELI2, CYP3A5, JMJD7-PLA2G4B, HAL, SH2D1B, CLEC1A, SLC2A14, CYTIP, EXPH5, SLAMF1, IFI6, ENO1, ITGB2, FCRL3, MBOAT2, KRT15, ADIPOQ, OAS2, ALOX12, IFNAR2, AHNAK, SLC19A2, POU2F3, ICOS, TYRO3, CIDEC, CFTR, CRNN, DACT2, F2RL1, LGALS7, CCER2, ZNF831, GPAM, MFAP3L, RCSD1, LRP6, EPCAM, LCE4A, EPHB6, PER1, BASP1, CH25H, GPSM3, C17orf107, FAM78A, HSD11B2, CSK, FABP7, WNT16, FHL1, CISH, TEAD1, FKBP11, PLCB2, SPNS2, SHD, UBD, HLA-DRB3, ERO1A, NIPAL4, ADAM19, BMP2, ZNF462, HSPB1, ARHGEF26, S100A8, CD84, CCL1, CNN1, SOCS3, SPRR2G, COL6A3, ITGBL1, LCE3B, CERS1, CFP, PTX3, AAMDC, WFDC3, STX19, BCL3, SCGB1D2, CCDC146, IFI44L, EVI2A, CGNL1, OMD, TBC1D10C, TNFAIP6, MUC15, CACNG6, TIMP3, TFF3, LRRC25, CLEC4G, KCNE4, TUFT1, IFITM1, SAMD9L, PLEKHN1, PDE5A, SPI1, SAMSN1, PARD3, CD48, COL4A6, PLAUR, HOPX, AOC3, GNAI1, VAV3, ASPRV1, IFI27, STAT1, DAAM1, CCL26, KLRD1, BST2, ACADL, F3, RAB26, SP140, DMKN, TUBB3, PLOD2, LAMB4, TCEAL2, FZD10, CD7, RELB, GBP1, DLG3, GPNMB, APBB1IP, LCN2, SNX10, MGP, SERPINH1, INPP5D, EDIL3, PTGER2, PROK2, GPR68, GABRE, DOCK10, FKBP1A, CKLF, FBXO27, APOBR, PCP4, LCK, LIPH, CTSC, IL17D, GBP5, C2CD4B, CDHR1, C16orf54, LAMTOR4, AKR1B15, SLC32A1, CCND3, CCL17, SAA2, GNA14, FAM110A, VAV1, RHBG, RNASE7, CD37, CLEC10A, SAPCD1, GPIHBP1, DMTN, SLURP1, HOXA7, CLDN10, KLRG1, EFCC1, ANXA2R, OAZ3, FBXW7, ATG2B, SUSD1, LIPA, APOBEC3G, SCIN, MATK, RSPH14, RORC, LDHA, THEMIS, IL19, CD247, OVOL2, PLEKHO1, STAT4, NPY1R, DOCK8, PERP, LOC728392, BEX2, OASL, GXYLT2, LCE2C, GJB2, PGF, KLHL6, MTHFD1L, TYROBP, SDC4, CD3D, MT1B, CEBPA, GIMAP7, C1QTNF7, BIN2, LCE6A, ITGA7, C1QB, CALML5, TLR2, EFNA1, CD96, LRRC17, TNN, FDCSP, DTX3L, HMCN1, GJA4, TNFRSF4, SLC39A14, SOCS1, PLAC8, S100A2, CEP170B, CORO7, ESYT3, CYBA, RASGRP1, HRCT1, MT1E, RAB31, HSPA8, TRIM2, PTPN3, ENPP2, TCF7, COL6A1, HP, CCN5, TM7SF2, PTPRZ1, COL9A3, GCA, PGAP4, KCNK7, LAPTM5, HS3ST1, OSM, PGA3, TIPE2, BPIFC, NOL3, PARP14, ARL4C, IFI30, KRT1, CD47, GSDMD, WNT3, MFNG, DKK2, SELENOP, IL15, KLHDC7B, S100A9, APELA, PIM2, CXCL1, C11orf52, EPPK1, SPRR1B, PRSS8, TIGIT, RASAL3, IFI16, SBSN, PRSS53, CD14, NCEH1, ECRG4, HSPB7, SOHLH1, TMEM125, BID, CD5, GSTO2, SLC2A4RG, METTL1, HLA-DPA1, SPIB, DUOX2, GPM6B, ARG1, KLK8, SLC39A2, KRTAP4-6, APOBEC3B, CATSPERZ, DEGS1, TAGAP, CREB3L4, OTUD1, POSTN, ASAP2, PNMA8A, KRT86, IL17RD, TLR1, CSF2RA, SMPD3, TNFSF13B, GJB4, STAC2, LTF, LIN7B, RXRA, VIPR1, RAC2, PCSK2, SH2B3, C19orf33, IDE, PPIB, ANGPTL8, PPP1R13L, SYT17, LGALS9C, KLK6, MS4A4A, CAMSAP3, GPR171, SAA1, ATP1B1, KRTAP19-1, SLC16A3, SULF1, ASPN, UPK1A, ARHGDIB, RNF141, DENND2C, LGALSL, PCED1B, S1PR1, BMP7, AKR1B1, FAM174A, ADAM8, CXCR6, INHBB, RAPGEFL1, PLSCR3, IL2RB, FBXL16, C1orf198, COL6A6, OGN, SLC17A9, S100A7, TXNIP, BBOX1, ADAD2, GPC1, PLAAT1, TTYH1, SH2D2A, MMP12, CAPN3, CCL3L3, LAP3, DHCR7, SP5, KANK1, CRYM, LCE5A, NKG7, PDCD1, IL32, SHISAL2A, SOX6, GZMA, FOXQ1, CD69, ANKRD35, C16orf89, MEF2A, WARS1, KRT18, NUP210, XG, AADAC, TRAT1, TRIM63, COTL1, CGN, NNMT, SKAP1, CD300C, CXCL11, KRT80, SERPINB8, PARD6G, HLA-DRB1, GBP4, FRZB, WFDC5, CRYAB, EREG, UGT3A2, IL6, NFIX, ADAMTS1, TRAF3IP3, PFN1, PSCA, DENND1C, GPR179, BTK, PCDH20, CXCL2, EMP2, IL18RAP, TTC32, KRT23, NMU, AIM2, TMEM176B, VPS37D, SLC22A15, CTSW, TRIL, TMEM237, PHYHIP, GSTA4, CALR, LMTK3, AHNAK2, COL6A5, MPP7, IL21R, RGL4, DNMBP, GIMAP5, CCDC3, NDRG2, KLF2, EPSTI1, FZD2, ARMH1, TPD52L1, TIFAB, LRG1, S100P, MLKL, MRC1, ARHGAP45, ABHD12B, SPATA18, ITGA11, LMNB1, HLA-DRB5, VOPP1, DCD, CXCL9, SCGB1D1, EGR3, TMEM45A, PTGIR, RHPN2, ST8SIA4, NPR3, MRC2, ZBTB16, CLIC2, WIF1, HSPB3, SLC46A2, LY6G6C, FCGR2A, BIRC3, GAREM1, CYBB, POF1B, TCN1, COL4A5, GIMAP2, C1orf162, CD2, IRS2, NR4A3, GSTM5, SULT2B1, KAZALD1, DLX3, SLITRK6, EFHD2, PHGDH, ADGRG1, MLANA, PLEKHA6, CMTM7, MT1F, IL2RG, GJC2, ARRB2, TRAF1, MS4A6E, ULK1, PSORS1C2, LCE1A, ALDH2, SSC5D, CYTH3, HLA-DQA1, NFATC4, TPK1, SLC15A3, MFAP4, CCL18, CCL23, KRT75, SPARC, PPP2R3A, SCUBE2, PSAT1, PDPN, C3, PTPRO, TNFRSF11B, WEE1, TDO2, HERC5, CHADL, DNAJB11, TLR10, TNFSF11, FCGR3A, CCN1, APOE, ZFYVE21, TMEM213, SERPINE2, PTPN13, TIMP1, GPR87, TMPRSS13, ADGRE2, COL3A1, ROPN1, PI15, MX1, RNASE2, GPR18, MMP9, GPR65, SOWAHC, ZNF843, UBR4, CCDC9B, FBXO2, IL37, FPR3, CD53, STEAP1, KLRB1, TMEM61, SPP1, TNNC1, MT2A, BICDL2, KRT16, PAMR1, SERPINB4, CEBPE, CHRM1, LIPG, POU3F1, HLA-DQB1, AQP9, HOXC12, SNX8, GLIS1, TMSB10, KRT27, S100A7A, SERPINA3, VCAN, FAM180B, STEAP1B, ZNF395, ITPRID2, GPX1, IL18BP, LAG3, JAML, HDAC5, OSR2, LRIG3, CRY2, IL20RA, FUOM, UBN2, DOK5, MT4, KYNU, PVRIG, FLRT3, FCN1, ELOVL7, PTN, FERMT3, HLA-DRB4, NAMPT, SAMD3, NABP1, MAMDC2, CCND1, GALM, ARHGEF37, TMEM71, SERPINB7, IL18, RERG, SOSTDC1, SERPINA1, IRX4, ADRB2, RGS16, ST3GAL1, GALNT6, SYT8, CCL13, CST7, FSCN1, MT1A, BATF3, GPA33, CLDN8, HLA-DPB1, CLEC2A, EBI3, IGFBP4, LARP6, KLK11, ISG20, PLIN1, PNPLA3, TNFRSF12A, CDKN1C, LILRB1, EPOP, LCE3D, CD163, APOL2, NCF2, HCLS1, HAPLN3, TCL1A, TSPAN8, AOAH, XAF1, BCL2L10, PNP, C1orf116, KRT77, JAKMIP1, DSC1, ELMOD1, PTCRA, GLIPR1
Column: ALL-76-804-s002.xlsx-Suppl_Table_1-Unnamed_7
Caption: hours after nickel exposure. Differential gene expression analysis revealed 1554 (784 up/770 down; Table **S1**)  Table S1‐S8  Click here for additional data file

Genes (364): TTC32, CD47, SLC16A3, LCE3A, PDPN, ID4, VCAM1, DEFB103B, LCE6A, ZBTB16, RBP5, FCGR2A, LYPD1, S1PR4, TMEM176B, ANXA9, NR1D1, SPRR1A, HLA-DRA, TNC, TPPP, BCL3, CLEC2A, KPRP, SPIB, MS4A6A, EXPH5, TIFAB, SERPINB4, ARHGDIB, SAPCD1, HS3ST6, RORA, PRSS53, KLRB1, SPRR2G, PNPLA3, GNLY, YOD1, KRT16, S100A12, SERPINB3, TSPAN8, IRF8, PSORS1C2, IL32, HDAC5, CD53, ASPRV1, MEI1, IL27RA, CXCL9, ARG1, LYN, IL7R, ADAMTS8, CXCL2, SERPINB1, LCK, TNFRSF6B, AKR1B15, CD5, TCN1, PPP1R14C, CD83, S100A8, CLEC4G, UPP1, HPR, IL1B, LY6G6C, PREX1, RHOH, STEAP4, C1orf116, ALOX5AP, IGFL3, C2CD4B, CHI3L2, CH25H, DNASE1L3, PTPN21, CCL5, MFSD2A, SASH3, H3C15, LCE5A, MT1B, AKR1B10, GPR183, GPR65, STEAP1B, BATF, HLA-DQA1, CD2, LILRB1, RNASE6, LCE3D, LTF, KLK11, UBD, MRC1, CCL20, SLURP1, TYMS, COTL1, LILRB2, CYRIA, STEAP1, C14orf132, CCL13, IL37, LGALSL, LCE3E, GPR171, SPRR1B, DEFB4A, IL2RG, BTC, HLF, CDHR1, NKG7, CYBA, MS4A4A, S100A2, CXCL1, CD163, KRT2, TCL1A, HP, C19orf33, SAA2, KRT23, CCR1, TBC1D10C, TSC22D3, ISG15, PIP, KRT6A, BIRC3, LCE1A, SERPINA1, CCL8, CFB, GZMK, HSPB3, IL13, WFDC12, SIK1, MMP1, RAC2, HAPLN3, HLA-DRB5, ITGAL, CLDN23, CCL18, LCP1, AADACL2, PVRIG, ARPC1B, PNP, C5orf46, MT2A, KRT6C, CD96, FCGR2C, LCE4A, CST7, HES5, SH2D2A, GRAMD1C, GPC2, IL4I1, KRT31, RELB, BMP7, CD1B, CD40LG, PTPRC, S100A9, CCL17, IRF1, ICAM1, PLA2G2A, SPRR2A, STING1, KLHDC7B, LRG1, CLEC4A, VAV1, FGR, SLAMF1, PHYHIP, EEF2K, IDO1, RGS16, LCE2D, PTPRCAP, PLAC8, PCLAF, BID, ELMOD1, NR4A3, RGS1, CACNA1H, SLC6A14, HCST, S100A7, HSD11B2, PIM2, SLAMF8, TRAT1, GZMB, SCEL, LCE1C, HSPA8, GBP5, LCN2, LIN7B, GJB2, SPINK1, CCL2, ATP12A, SIT1, MMP9, PTX3, CD48, CLDN1, FLG2, C3, TPPP3, ITK, IL21R, CHP2, EPOP, FYB1, TUFT1, CLEC10A, TMPRSS11F, SERPINB7, SERPINA3, CCL4L2, TIMP1, SELP, CRABP1, GJB4, IL10RA, LGI3, LIPA, GZMA, SELE, CRCT1, OASL, COL6A6, LCE2C, ADAM8, CD74, GMFG, CXCR4, AHNAK, C1orf162, SLA, LAPTM5, CCR5, CCL21, JAK3, CLCA4, SDF2L1, F3, SERPINB9, RGL4, EBI3, SOD2, MMP12, CD69, CCR7, ALKAL2, LCE1E, LCE3B, CCL19, SPP1, CD3D, FAM25A, HLA-DPB1, SPRR2F, PI3, KCTD4, LCE2B, CLC, KRT77, MAL2, NNMT, HCLS1, APOBEC3A, SLAMF7, PAPSS2, KLK6, FCN1, JAML, LNX1, CKS2, PLEK, PLAUR, LCE1B, FDCSP, IFI30, COL4A4, LTB, NFKBIE, CD6, TRAF3IP3, KRTAP19-1, TMPRSS4, SELL, THY1, RASAL3, IL6, CD27, SPRR2E, IL20RA, HLA-DPA1, EPPK1, PER1, AZGP1, CD52, ICOS, HBEGF, LILRB3, UCP2, CYTIP, ARHGAP9, LCE2A, LAMP3, CYBB, KPLCE, RGS18, CD3G, NLRC4, P2RY8, FLG, FPR1, S100A7A, COL6A5, KRT75, C16orf54, TK1, SPRR2D, SFTPC, SERPINA12, KLK5, FPR3, BATF3, SOCS3, APOBEC3B, BIRC5, CORO1A, SPRR2B, DCT, CCL3, SAMSN1, FCGR3A, SRGN, PTPN7, CCL23
Column: ALL-76-804-s002.xlsx-Suppl_Table_8-Unnamed_7
Caption: hours after nickel exposure. Differential gene expression analysis revealed 1554 (784 up/770 down; Table **S1**)  Table S1‐S8  Click here for additional data file

Paper: PMC7984291
